Paper: PMC10630404
Gene lists read by software from the paper's tables and supplementary files (Rummagene). Names were converted to human gene symbols, whatever the organism studied; row order is not kept.

Column: 41598_2023_45317_MOESM7_ESM.docx-0-Rank_methods_in_CytoHubba
Caption: we reduced the network to proteins that directly interact with each other (Supplementary Fig. **S1**)  Supplementary Tables
Genes (11): CCND1, CCND2, CCNE1, CCNE2, CDC25A, CDK4, CDK6, E2F1, MCC, RAC1, STAT3

Column: 41598_2023_45317_MOESM7_ESM.docx-0-Rank_methods_in_CytoHubba_1
Caption: we reduced the network to proteins that directly interact with each other (Supplementary Fig. **S1**)  Supplementary Tables
Genes (9): CCND1, E2F1, ESR1, FGF2, GRB2, PTEN, RAC1, STAT3, VEGFA

Column: 41598_2023_45317_MOESM7_ESM.docx-0-Rank_methods_in_CytoHubba_2
Caption: we reduced the network to proteins that directly interact with each other (Supplementary Fig. **S1**)  Supplementary Tables
Genes (10): CCND1, CREB1, E2F1, FGF2, GRB2, IRS1, PTEN, RAC1, STAT3, VEGFA

Column: 41598_2023_45317_MOESM7_ESM.docx-0-Rank_methods_in_CytoHubba_3
Caption: we reduced the network to proteins that directly interact with each other (Supplementary Fig. **S1**)  Supplementary Tables
Genes (9): CCND1, CDK4, CDK6, CREB1, E2F1, GRB2, PTEN, STAT3, VEGFA

Column: 41598_2023_45317_MOESM7_ESM.docx-0-Rank_methods_in_CytoHubba_4
Caption: we reduced the network to proteins that directly interact with each other (Supplementary Fig. **S1**)  Supplementary Tables
Genes (10): CCND1, CDK4, CREB1, E2F1, FGF2, GRB2, IRS1, PTEN, STAT3, VEGFA

Column: 41598_2023_45317_MOESM7_ESM.docx-0-Rank_methods_in_CytoHubba_5; 41598_2023_45317_MOESM7_ESM.docx-0-Rank_methods_in_CytoHubba_6
Caption: we reduced the network to proteins that directly interact with each other (Supplementary Fig. **S1**)  Supplementary Tables
Genes (10): CCND1, CCND2, CDK4, CREB1, E2F1, ESR1, FGF2, GRB2, PTEN, STAT3

Column: 41598_2023_45317_MOESM7_ESM.docx-0-Rank_methods_in_CytoHubba_7; 41598_2023_45317_MOESM7_ESM.docx-0-Rank_methods_in_CytoHubba_8
Caption: we reduced the network to proteins that directly interact with each other (Supplementary Fig. **S1**)  Supplementary Tables
Genes (9): CCND2, CDK4, CDK6, CREB1, E2F1, GRB2, RAC1, STAT3, VEGFA

Column: 41598_2023_45317_MOESM7_ESM.docx-0-Rank_methods_in_CytoHubba_9
Caption: we reduced the network to proteins that directly interact with each other (Supplementary Fig. **S1**)  Supplementary Tables
Genes (10): APP, CCND1, CDK4, CDK6, CREB1, ESR1, GRB2, PTEN, STAT3, VEGFA
